Paper: PMC3798264
Source: Rummagene, which extracts columns of genes from supplementary tables. Genes are given as human symbols even where the study used another organism, and not in the table's order.

Column: pgen.1003876.s003.xls-Table_S2-Gene; pgen.1003876.s003.xls-Table_S2-Ensembl_Gene
Caption: Table 2. Gene descriptions and proposed functions of the identified genes are listed in **Table S2**  Gene description and proposed gene function of the identified candidate CRC predisposing genes.(XLS)  Click here for additional data file
Genes (11): AKR1C4, CCDC18, MRPL3, NUDT7, PRADC1, PRSS37, PSPH, SFXN4, TWSG1, UACA, ZNF490
